Source: Rummagene, which extracts columns of genes from supplementary tables. Genes are given as human symbols even where the study used another organism, and not in the table's order.

Genes (12): IL5, IL3, IL2, CCL2, IL10, IL6, IL4, IL9, IL17A, IL13, CALCA, CCL5
Column: v1.xml-Table_2-Cytokine_Chemokine

Paper: PMC9784153
